Gene lists read by software from the paper's tables and supplementary files (Rummagene). Names were converted to human gene symbols, whatever the organism studied; row order is not kept.

Genes (20): CTDP1, DNM2, EGR2, FGD4, FIG4, GDAP1, GJB1, LITAF, LMNA, MFN2, MPZ, MTMR2, NDRG1, NEFL, PRX, RAB7A, SBF2, SEPTIN9, SH3TC2, YARS1
Column: v1.xml-Table_1-Gene_Locus

Genes (7): ELP1, NGF, NTRK1, RAB7A, SCN9A, SPTLC1, WNK1
Column: v1.xml-TABLE_2-Gene_Locus

Paper: PMC3646296
